Paper: PMC10107781
Source: Rummagene, which extracts columns of genes from supplementary tables. Genes are given as human symbols even where the study used another organism, and not in the table's order.

Column: NAN-49-0-s002.xlsx-NGS68_DM1-vs-WT_log2FC0-4_padj0-GRCh37_87
Caption: 328 genes differentially expressed in DM1 compared with control motoneurons (Figure 7B and Table **S4**)  Table S4: Transcriptomic analysis on hiPSC‐derived MNs – Differentially genes expressed  Click here for additional data file
Genes (326): ABCA7 RNF182 NPFFR2 BMP5 BBC3 NUAK2 CLIC5 ADCYAP1 PCSK1 S100A10 FAT4 TCEAL5 CLDN2 MYO15B ZXDA CBLN1 ACADVL HLA-DQA1 HMCN2 HLA-DQB1 BGN NWD2 NES CXCR4 TBX3 KDM5D ARHGAP5 MAB21L1 SCNN1D JUN RFTN1 CTPS2 NKX6-1 GYG2 TCERG1L RPH3A PCDHGB6 TGFBR3 SLC25A43 NRP2 ARHGAP36 TBX20 WNT16 DNAJC22 PRPH2 PCDHGA11 VSNL1 NCF2 OLFML2A NPNT UNC5A FAP DMBT1 DCN ARHGAP25 PENK CDH20 VSTM2B PCDH11Y LRRC61 HOXA10 COL8A2 PLS3 ZIC2 ASB2 CBX5 COL7A1 CAVIN2 EIF1AY TAFA5 ASIC3 RGS10 HKDC1 PCDHGA7 HMX1 BCO1 SPRY1 UTS2B ETV4 COL18A1 MATN2 HOXB5 NECAB1 CHRNB4 DPPA4 YJEFN3 PHOX2A NPTX2 TBL1Y PLK2 RPS4Y1 PCDHA7 GRIN2A FMO1 GCOM1 NAALAD2 FBLN2 NPPB ITGB5 TAP1 CPED1 CFH EPHA2 PEAR1 GDF7 RELN ARHGEF28 CD28 PIRT COLEC11 HSPB1 SPTBN5 SLC1A2 UTY ANOS1 PCDHA11 RASGRP1 RHPN1 NPIPA5 FZD4 CMSS1 PABPC5 THSD7A TBX18 MEOX2 NOXA1 CRYBG1 LSR OLFML1 PCDHGA3 MFGE8 EPHA5 HTR1E COL21A1 SYTL5 TLX2 TMSB4Y TBX2 ADAMTS13 PTCHD1 ANGPT1 MICAL1 SPHKAP KRT19 FAM153A SLC2A14 GDNF CES1 SEMA3D GALNT14 JAG1 KLB DMPK SLC24A4 WWC3 MYL7 IFITM3 PTX3 UNC13C SPX SULT1E1 KCNQ5 F2RL2 KCNQ3 ACCS DLC1 TNFRSF12A QNG1 ARSL ADGRG6 TAC1 TNR CBLN4 ARHGAP27 RTL8A COL22A1 DRGX CNTN4 CELSR1 RAB3C GALNT5 CCDC57 EPHA3 GABRA2 LAMA5 MAPK15 RASGRP3 ARHGAP29 HLA-B TAGLN2 HTR3A VIP CLMP TMC3 PDE1A IGSF10 GABRA5 PCDH11X JUNB IFI44L FLI1 HOXB4 PADI2 BBOX1 ZNF692 LGR6 UST TNFSF13B PCDHB8 ENG F5 LYPD1 SCML1 MOXD1 IL1R1 CALB2 DOCK10 THNSL2 MAST4 CLEC7A CD34 TRIM61 NRGN LENG8 KIAA1210 PCDHB13 HOXC6 TRIM49C SLCO2A1 CPT1A CCDC88B GATA6 ALDH1A2 NRXN3 SLC7A14 CLDN19 PCDHGB7 ABCB5 TCF21 LAMA2 FBN2 SLC6A2 PCDH18 MIMS2 FGFR4 CFLAR CNTN6 GPC5 ANKRD1 SLC75A1 PRSS23 UGT2A3 AMH IGFBP3 DIO3 ARPP21 ROBO3 IGF1 VWC2 ENTPD1 KCNIP4 CFI SLC1A1 DCBLD1 TXLNG ZIC5 CALCB FAM221A PCDHA13 TRIM49 PCDHA6 TMSB4X MAOB SYAP1 PCDHGA10 A4GALT EZR ZFY VTN GPR50 PROX1 ILDR2 CDK14 PCDHB5 LEFTY2 LRP1B PCDHGA6 SATB1 PTGER4 SLC7A11 SLCO1A2 BCL6 SEC31B PHOX2B PROKR1 MAMLD1 LAMA3 FOXL2NB MMP10 RORA KYNU FIBCD1 CLDN1 HGFAC CD36 PCDH8 DLK1 CLU DDX3Y EDN1 HAND2 PCDHB6 NBPF1 FOXA2 PEG3 MAMDC4 USP9Y NLGN4Y RARB HMCN1 RBBP7 FRMPD4 CPS1 PIEZO2 SYNPO2L MAFA

Column: NAN-49-0-s002.xlsx-NGS68_DM1-vs-WT_log2FC0-4_padj0-symbol
Genes (327): UST TCERG1L TRIM61 PCDHA13 BBOX1 TNR PABPC5 SPRY1 SCML1 UTY PCDH11Y ASIC3 HTR1E SYAP1 NPNT GABRA2 ITGB5 TBX2 NRXN3 EPHA2 GDNF MEOX2 GALNT14 ILDR2 HTR3A PCDHB8 DOCK10 PLS3 KRT19 JAG1 NES SLC2A14 PRSS23 CHRNB4 SATB1 ETV4 GDF7 TRIM49 LAMA5 DMBT1 FOXL2NB THSD7A SLC25A43 HOXB4 CES1 ARHGEF28 DNAJC22 PCDH8 IGFBP3 MAPK15 HMX1 RORA QNG1 SEC31B VSNL1 NPFFR2 NUAK2 RPS4Y1 EDN1 NWD2 ROBO3 PCDHGB6 HOXB5 PCDHGA7 MAOB SEMA3D CLIC5 MOXD1 HLA-DQA1 CALCB FAT4 ENG RFTN1 PTCHD1 PDE1A FBLN2 KDM5D VWC2 IGF1 PHOX2A BGN NRGN CNTN4 USP9Y CBLN1 DMPK ASB2 IGSF10 FZD4 HLA-B GABRA5 GYG2 CNTN6 SYNPO2L NOXA1 SYTL5 NCF2 ARPP21 UTS2B LENG8 HMCN2 UGT2A3 KLB MAFA CBLN4 CPS1 GATA6 TLX2 COL7A1 PCDHGA10 TBX20 FAM221A MYO15B EIF1AY DPPA4 EPHA3 SLC1A1 CLU PRPH2 ENTPD1 RELN JUNB WWC3 LYPD1 MICAL1 RGS10 CFH GPC5 ANGPT1 DCN SLC7A11 ANOS1 MATN2 TMSB4X KIAA1210 ZIC5 SLC7A14 KCNQ3 PTX3 NKX6-1 RASGRP3 ZXDA CLDN1 RASGRP1 CD36 NBPF1 TAC1 FOXA2 COL22A1 EPHA5 TMC3 CXCR4 PCDHGA11 UNC13C PCDHB13 ARHGAP29 TAGLN2 RHPN1 SULT1E1 TNFRSF12A GALNT5 BCL6 TAP1 ARHGAP25 RAB3C LRRC61 COL21A1 OLFML1 CCDC88B VSTM2B COL8A2 LEFTY2 TNFSF13B JUN MMP10 NAALAD2 NPIPA5 PADI2 CPT1A CAVIN2 DRGX SLC24A4 TBX18 ADCYAP1 PHOX2B SLC6A2 RBBP7 DDX3Y CFLAR PCDHGA6 PIRT ABCB5 EZR HSPB1 CFI ACADVL COL18A1 CDK14 ARHGAP36 PEAR1 FIBCD1 SLCO2A1 MT-ND6 MAST4 HOXC6 SPTBN5 PROX1 ZFY GPR50 DLK1 TGFBR3 HLA-DQB1 GCOM1 CMSS1 PROKR1 RTL8A IL1R1 FLI1 CELSR1 IFI44L PEG3 FMO1 THNSL2 HAND2 KCNIP4 FBN2 BBC3 MAB21L1 DIO3 ARHGAP5 FRMPD4 WNT16 NPTX2 SCNN1D TXLNG SLC1A2 ACCS LRP1B CPED1 ALDH1A2 TMSB4Y FGFR4 MIMS2 SPX HNF1B SLCO1A2 CALB2 PTGER4 SLC75A1 FAM153A LAMA3 UNC5A F5 HGFAC KYNU PCDH11X LSR TCEAL5 SPHKAP MAMDC4 NLGN4Y BCO1 CLEC7A CBX5 KCNQ5 TAFA5 MAMLD1 MFGE8 CLDN2 DLC1 PCDHB6 TCF21 PLK2 PENK PCDH18 NECAB1 ARHGAP27 DCBLD1 PCDHA7 LAMA2 HMCN1 CTPS2 CLMP NRP2 CDH20 PCDHA6 YJEFN3 TBL1Y CLDN19 MYL7 RARB ADGRG6 ABCA7 CD28 FAP BMP5 NPPB HOXA10 OLFML2A F2RL2 ANKRD1 VIP COLEC11 GRIN2A LGR6 PIEZO2 PCDHA11 CD34 ZNF692 VTN CCDC57 PCSK1 IFITM3 S100A10 HKDC1 RNF182 A4GALT TRIM49C ADAMTS13 AMH ARSL RPH3A PCDHB5 TBX3 PCDHGB7 PCDHGA3 ZIC2

Column: NAN-49-0-s002.xlsx-NGS68_DKO-vs-WT_log2FC0-4_padj0-GRCh37_87
Genes (713): MAFK PITX2 CSDC2 NEB ADAMTS16 JUNB PRSS23 COLEC10 VIPR2 CCDC3 HTR3A BCHE RBM47 ETS1 HTR1B ZHX2 CA10 TSPAN6 HOXA7 TMEM178A DHRS2 ZEB2 ANXA2R CAMK2A CXCL6 PDE3A APOD SGCG SLC18A2 FBN3 ARPC1B OLFML2A NDN F11R OLFML3 CDH19 SPHK1 RAB31 SLC15A3 PCDHGA6 KCNK2 INHBA PLAT CPVL DCBLD1 OLFML1 FGD5 SIM1 NIBAN2 ADAMTS4 PLS3 COL4A4 NAALAD2 CNGA3 SEPTIN11 NKX6-1 EGFLAM TYW3 GAS7 IGFBP3 COL4A3 SLC22A23 PKP2 TSC22D3 XYLT1 JPH2 ADAM19 LRRC17 TBX15 EZR HLA-DQA1 LYPD1 HMGA2 CKAP2L OLFM1 FOSL2 TNFRSF19 CBLN1 LIX1 MIS18BP1 BCAN ROR2 EGR2 OSR1 SIX2 ARHGAP36 FAM124A LGI1 UNC5A CDH2 DMC1 SULT1C2 CADPS2 EPAS1 PCDHGA7 L1TD1 P2RX3 ITGA11 FANCI ESPN WNT2 ATOSB MPZ SAMD11 TMEM176B AFAP1L1 IL2RB ANO1 SHISA3 CPNE8 CTTNBP2 BHLHE40 CMTM5 FZD6 PAX2 NKX2-5 SEMA3G CCKAR SELENOP A2M ARHGAP31 CPA4 HSPB7 JAG1 TENM2 SOX21 CD28 TCF21 GALNT14 S1PR5 MNX1 CDKN1A ITGA7 PCDH19 RORA GAREM2 HEY2 TGFBR2 TRPV4 MASP1 PCDHA6 KLB CNTNAP2 CALB2 ZIC2 C1QTNF3 HOXC6 NNMT GRIK3 UGT8 DKK3 LMOD1 MBNL3 ZIC3 MDK DSE ITIH3 SUCLG2 FMNL3 SLCO1A2 PLAC9 KIF11 CD274 FRMPD4 DLX1 KCNQ4 MYOF FHDC1 PHOX2B FRMD7 TG MYO5C CAVIN1 PMFBP1 LEFTY2 DUSP9 DPP6 SPX MAD2L1 GDF6 SACK1G MATN2 GDF7 PADI2 INPP4B CES1 DLX2 HMCN2 CPZ ERBB3 SELPLG ESPL1 MCM2 GRIA1 PCDHB13 PMEPA1 SOX10 DGKG NPNT CBLN4 LGALS1 SLITRK3 TGM2 CILP2 MYC COL13A1 DKK2 FLRT1 CHRNB4 BGN PLEKHA4 TPH2 INSC FREM2 CLDN11 SALL4 INSYN2B EDNRB PCDHA5 GPR83 SERPINE1 MYCN CAPG ALPK2 CPS1 GINS3 LIF FEV WNT16 KNTC1 ICOSLG KIF14 PCDHB12 CALB1 ABCA8 DHCR7 TMSB15B GATA6 EGR1 CD4 BAMBI IGSF10 PLAUR LRRC8C SPATS2L CALHM5 LAYN ASB2 SHMT1 GNG11 PROKR1 COLGALT2 FOLH1 ONECUT1 BMP5 TOX PCDHA7 FMN1 BCL6 APOLD1 MAFA PLVAP TAP1 MAL SNX22 DPY19L1 TM4SF1 ADRA2A GLIPR2 SCUBE1 NPTX2 OLFML2B CDKN2A SH3BP1 ZCCHC18 CLDN6 ZMAT4 NCALD VIT ADH1B ARPP21 WDR76 WWTR1 GPD2 DKK1 ZNF185 HTR1E DCDC2 RBPMS2 PCDHB6 CAV1 TFAP2B IRS4 KIF20B AMOT ARHGAP15 ADAMTS17 GNB4 PTPRZ1 RNF43 RASGRF2 MBOAT1 TAGLN2 NFATC1 HAS2 NKAIN4 KRT8 MTCL1 FOXD3 NUAK2 ALPK1 RFTN2 TCIM DCN ANGPTL4 ALX4 KNL1 FAP CLMP PPM1J FBLN2 HOXB5 GABRA5 MICAL2 ZGRF1 FZD5 DHRS3 PPP1R1C NLGN1 FABP3 SULT1A1 PBX3 PTH1R RAB37 EGFL6 GADD45B SYNC ADAMTSL3 LPAR1 PEAR1 PLPP4 S100B GAD1 GLIS3 SORL1 ABCG2 NLRC5 PGM5 BLM SMC4 ARHGEF28 CSRNP1 TNFRSF12A NFATC2 DTX3L WIF1 SLC7A5 CLU LTBP2 GPR17 VAT1 NT5E MGP ANGPT2 TLX1 SOX8 MYL7 PARP9 SHISA2 NCF2 CYP1B1 COL22A1 QPCT C19orf18 LMX1B HRC FOXA2 CPED1 CCL2 SGO2 TRIM61 DLK1 EBF2 AZGP1 ANGPT1 FST TRPC5 TYMS ZNF676 LGI4 SOX6 ADAM12 CD47 RLBP1 LMO2 NID1 SYTL5 RGS6 MGST1 PNP FAM111B CACNA1G COL4A1 XRCC2 ABCA9 CENPF HOXB4 CDK18 BEND4 CCDC125 WHRN PCDH18 NUPR1 LDLRAD4 TFAP2A GALNT17 KRT19 CTSC DUSP26 ALPL DIRAS3 ENPP2 POLE2 ELMO1 UBA7 MEGF10 ARHGEF6 SLC16A1 KIRREL3 GRAMD1C FREM1 NDC80 CENPU NXT2 DRC11 MYH11 GPR12 PRDM5 NEDD9 HEY1 LPAR4 ZNF256 ANK1 GRM3 KIAA1755 PLAAT3 KIAA1210 LMCD1 SLITRK6 SMC2 ILDR2 AGTR2 RASGRP3 PMP2 ADAMTSL1 ARHGEF26 HS3ST2 SLCO2A1 PCDHGA3 DAB1 TACR1 PROM1 STARD13 MAP3K7CL LGR6 PID1 SYT17 CP MCM10 CCN2 CXCL12 CFLAR PAM CYP27C1 ITGA3 ETV4 NID2 CA8 RHOJ LAMP3 KCNE4 MYO5B ATP8B1 TXNRD2 PTX3 KCNK5 UGT2A3 GABRE GFRA2 HMOX1 IER3 TNFAIP6 VSX2 TIE1 IGFBPL1 RASGRP1 FLI1 WNT2B SMPD1 KRT80 DOCK10 WNK4 MAPK15 PHOX2A MCM5 ZFPM2 LAMA4 SLC24A2 LAMA2 PAPLN TMC6 RBM41 ZIC5 ACTA1 PCDHGA11 TNMD P2RX6 IFIT3 TGFBI COL23A1 ITGA2 NRP2 ODAPH HEYL BACE2 GNG3 CXCR4 HIC1 SULT1E1 NMU PLA2G4A TBX18 ITPR3 DISC1 CNTN2 DAB2 EFS TAC3 MYL9 CPNE9 SULT1B1 NKX6-2 MYO10 CEMIP2 FZD10 FOXL2NB CDH13 EPHA3 LPL COL5A3 NPPB STK26 DOCK2 POLR3G LIN28A NUF2 HOXB1 NHS RFTN1 TGFA SH3TC2 TENT5C SASH1 MMP10 RFC3 TMC3 TMEM176A AFMID ENG C18orf54 IFI44L ST6GALNAC2 ADAM9 NQO1 CD248 NTS PLK4 TGFBR3 LLGL2 SCARA5 SALL3 SFRP1 TAFA3 SLFN5 CELSR1 MAP3K1 MAOB PLAU KCTD16 EPHA2 TP53INP2 TINAGL1 SCN4B NRGN MECOM BMP4 INPP5D GPR37 COL21A1 ITPKB STAC AFAP1L2 ADCYAP1 PCDHB8 COL20A1 LGALS3BP TMIE ANKRD1 ZNF208 PPP2R3B MEOX2 ASTN2 CFH SUCNR1 ACSS3 TNC PRUNE2 TCEAL7 IL32 MEIS1 PTPRU CRYAB MUC7 EPS8 LAMA3 PGF NGF CDKN2B FXYD3 RGS11 SLC6A17 PPARG FAM163A LAMA5 ANKRD24 LSR CAT TM7SF2 FAM50B SLC7A2 CCN1 SYT4 KIF20A KRT18 CDCA7 FSTL3 DOC2B PCDHGA10 PCDHA11 CDK1 NR5A2 DNASE2 PCDHGB7 TTK GLIPR1 COMT PCDHGB2 PRDM6 EMCN CNN1 KCNC2 CTDSPL EDN1 SLC6A15 GFRA1 HOXC8 UTS2B STARD8 DLGAP5 WWC1 MXRA8 SHISA6 IL11 LIPG CX3CL1 TYRP1 PCSK6 MYL3 SNTB1 ITGA8 ATP10B CD44 GDF15 E2F8 COL8A1 F2RL1 HS3ST5 DLC1 ARHGAP25 NPFFR2 PLP2 ALDH1A1 JAM2 PLP1 ASPM ZNF418 CRABP1 TMEM72 CAVIN2 CEACAM21 RARRES2 ALDH1A3 STRA6 TMT1A TRABD2B ACTC1 HSPA2 TMEM179 PIRT DPT NR4A2 TMEM71 ACTG2

Column: NAN-49-0-s002.xlsx-NGS68_DKO-vs-WT_log2FC0-4_padj0-symbol
Genes (721): IFI44L SAMD11 STARD8 GRIK3 PCDHB12 SNX22 FZD6 PCDHA11 EPHA3 TGM2 INHBA PCDHGA6 PLP1 KCNK5 EPS8 ZMAT4 SGCG OSR1 WNT16 TMC6 PAPLN CAT DKK3 HS3ST5 GLIS3 NUPR1 SFRP1 CDKN1A NID2 SCUBE1 LPAR1 LTBP2 PLEKHA4 NTS TMEM72 SLFN5 CA10 GNG11 CDH19 FLRT1 KNL1 PCDHA7 MGST1 TFAP2B PAX2 TCEAL7 SHMT1 PCDH18 NRP2 CAMK2A UGT2A3 GDF6 CLDN6 CAVIN1 WIF1 ITPR3 PRDM6 PLA2G4A TGFA ITIH3 JPH2 NID1 COL8A1 GPR37 CACNA1G SHISA2 MCM2 HOXC8 SOX21 DLK1 A2M ALPL CDCA7 TCEAL6 NHS RHOJ TAGLN2 WDR76 TIE1 GLIPR1 GNG3 SLC18A2 HOXB4 PRUNE2 MUC7 XRCC2 SASH1 FOXD3 SACK1G TRPV4 NKAIN4 IL2RB HRC ACTA1 MAFK EDNRB CDKN2B QPCT INPP4B MPZ TMEM176A MYO10 ZIC3 CPNE8 PADI2 COL5A3 GABRE PTH1R FANCI KIF20A COL4A4 NLGN1 MICAL2 HTR1B NKX6-1 NXT2 SLC6A17 IGSF10 NDN MYO5B HSPA2 CXCL6 TFAP2A ATP8B1 BAMBI DTX3L TG MEIS1 GABRA5 OLFML3 ANK1 SMC2 TRABD2B CNN1 SLC6A15 CDKN2A CX3CL1 EGR1 NR4A2 CEACAM21 SOX10 CALB1 GFRA1 GAS7 FOXA2 ZNF256 BEND4 RGS6 RGS11 CDK1 FBN3 UTS2B NRGN SUCNR1 PPP2R3B LSR PLAUR VIPR2 SEPTIN11 PBX3 CFH ALDH1A3 TRIM61 MAFA CHRNB4 ETS1 RFTN2 ADAMTS16 LGALS3BP KLB PPM1J CPS1 FMN1 ABCA9 PCDHGA10 COLGALT2 ZFPM2 EGR2 IFIT3 NPPB TAFA3 LRRC8C MCM10 DMC1 LPAR4 MASP1 EBF2 IGFBP3 WNT2 CSRNP1 DGKG SGO2 TMC3 CCN1 EPAS1 SERPINE1 NCALD FZD10 TNFRSF19 TYW3 GRM3 TSC22D3 KCNQ4 MAOB SLCO1A2 PGF SLC16A1 CPNE9 DKK1 CES1 SLC25A53 CAV1 MBNL3 ARPC1B DHRS3 HTR3A MYC FRMD7 LMCD1 TYRP1 PLP2 STRA6 TNFRSF12A FAM50B ILDR2 DPT MAD2L1 VAT1 SHISA3 PHOX2A TCIM PID1 ARHGEF28 SCARA5 E2F8 CDH13 CENPU TPH2 CBLN4 PEAR1 APOLD1 SLCO2A1 PLK4 ACSS3 ANKRD1 TGFBR2 UNC5A DLC1 ADAMTSL3 PROKR1 LYPD1 DIRAS3 KNTC1 PLPP4 ESPL1 FBLN2 SLC7A5 ARHGEF26 PITX2 PCDHB16 CTTNBP2 CPZ SCN4B HIC1 FREM2 AFAP1L2 RFTN1 MTCL1 LGI4 HEYL TBX15 CD4 GDF7 NPFFR2 TYMS MYH11 WWC1 WNK4 MGP DRC11 FAM111B CILP2 KRT80 CPED1 RAB31 F11R CDK18 SH3TC2 OLFML1 CAPG STAC PNP S1PR5 SULT1A1 ATP10B ENG ITGA3 DPY19L1 INSC CDH2 SELPLG CADPS2 TNFAIP6 ADRA2A RASGRP1 CP PDE3A NMU CMTM5 CPVL DNASE2 ANKRD24 ZHX2 TENT5C HSPB7 AGTR2 MMP10 FRMPD4 MATN2 AZGP1 HTR1E SYT4 TP53INP2 PAM HMCN2 ANO1 EZR KCTD16 BCAN NFATC1 DLX2 COL13A1 CELSR1 DHRS2 NPNT DOC2B DAB2 MAP3K7CL NT5E MAP3K1 KIRREL3 OLFM1 SH3BP1 PCDHGB2 CD47 GFRA2 CEMIP2 IER3 PCSK6 MYL7 ARHGEF6 ZNF676 PCDHGA11 ADH1B FHDC1 GAD1 TMEM178A IL11 CCKAR TM7SF2 NR5A2 NQO1 ZEB2 SYTL5 LIPG PLAU RASGRF2 F2RL1 DISC1 PROM1 PHOX2B TMEM71 NAALAD2 AMOT C1QTNF3 RORA LAMA5 ACTG2 ADAMTSL1 LGI1 RLBP1 IRS4 PLAC9 HS3ST2 STARD13 DCDC2 UBA7 POLR3G SLC15A3 APOD GRAMD1C OLFML2A NPTX2 TMT1A COL22A1 SPHK1 GADD45B DAB1 NLRC5 IL32 HLA-DQA1 ALDH1A1 ACTC1 NKX6-2 PRDM5 PKP2 JAM2 SOX8 ETV4 HEY2 ZNF418 VSX2 KIAA1755 ADAM9 ATOSB NIBAN2 ELMO1 PCDHB13 GAREM2 SEMA3G NEB PTPRU SNTB1 HMGA2 ADAMTS17 FXYD3 ANGPT1 MXRA8 FLI1 KCNC2 DSE NCF2 CENPF SIM1 ITGA7 ANGPT2 CTSC CLMP P2RX6 MYO5C DCBLD1 ARHGAP36 PMEPA1 CRABP1 SPATS2L HOXC6 GALNT17 LIF PTPRZ1 GINS3 ABCA8 SLC7A2 ANXA2R TMEM179 FZD5 TENM2 LRRC17 MCM5 TAP1 CALHM5 EGFL6 HMOX1 CSDC2 SULT1C2 STK26 CNTNAP2 ITGA2 EMCN VIT NEDD9 EGFLAM HOXA7 CPA4 PCDHA6 OLFML2B INSYN2B ZCCHC18 TSPAN6 SLC24A2 HOXB1 GLIPR2 SULT1B1 ZGRF1 NGF FABP3 ZNF488 CNGA3 MAPK15 KIF11 PTX3 FGD5 LMX1B IGFBPL1 SHISA6 MYCN MDK PPARG GPR12 SLITRK3 CNTN2 KRT8 DUSP9 DUSP26 PCDHGA7 DPP6 LMOD1 TTK DKK2 ALPK2 TRPC5 ERBB3 ICOSLG COLEC10 PCDHB6 PPP1R1C FST SMPD1 GNB4 C19orf18 SMC4 BCHE RAB37 DCN TMIE SORL1 SYNC ESPN ARPP21 KIF14 ITGA8 BGN POLE2 BMP4 BMP5 ABCG2 JUNB WNT2B TINAGL1 SALL3 ASTN2 FREM1 CLU UGT8 S100B LAYN MYOF DOCK2 CYP1B1 PCDHGA3 LGR6 CFLAR RBPMS2 TACR1 EPOP SYT17 CCN2 MYL9 COL20A1 ST6GALNAC2 ADAM12 CAVIN2 PARP9 ZNF185 LPL PCDHA5 LMO2 MIS18BP1 GPR83 ENPP2 HEY1 TNC COL23A1 MEOX2 AFMID ALPK1 CCDC3 TOX TGFBR3 SOX6 SELENOP PGM5 LIN28A KIAA1210 MECOM SALL4 EDN1 DOCK10 INPP5D ANGPTL4 PLS3 SUCLG2 HOXB5 ADCYAP1 LEFTY2 KCNE4 KIF20B FEV SIX2 CLDN11 TGFBI ARHGAP15 C18orf54 WHRN SULT1E1 FOSL2 TXNRD2 TMEM176B PLVAP BACE2 CD28 LAMA3 CD248 EPHA2 EFS COL4A1 HNF1B RFC3 LGALS1 CRYAB GABRQ PRSS23 JAG1 CBLN1 FAM163A RBM41 MAL RNF43 ITPKB TLX1 GDF15 CALB2 GATA6 ARHGAP25 CKAP2L ZIC5 BCL6 TBX18 PMFBP1 PLAAT3 P2RX3 ZNF208 RARRES2 CA8 IQCJ-SCHIP1 SLC22A23 RBM47 MNX1 PMP2 FAP FSTL3 PIRT ONECUT1 SLITRK6 SPX GRIA1 GPD2 KRT19 COL21A1 CD44 DLX1 HAS2 BLM CYP27C1 PLAT AFAP1L1 NNMT ODAPH TCF21 COL4A3 MBOAT1 MEGF10 L1TD1 GALNT14 KCNK2 CCDC125 NKX2-5 FOLH1 MYL3 ADAM19 XYLT1 NUAK2 PCDH19 NFATC2 LLGL2 ARHGAP31 ASB2 COMT LIX1 NUF2 ALX4 ROR2 RASGRP3 FMNL3 FOXL2NB PCDHB8 FAM124A LAMA4 LDLRAD4 PCDHGB7 CCL2 BHLHE40 LAMP3 WWTR1 TAC3 KRT18 DHCR7 CTDSPL ASPM CXCR4 ZIC2 CD274 DLGAP5 NDC80 TMSB15B TNMD GPR17 ADAMTS4 TM4SF1 H2BC9 ITGA11 CXCL12

Column: NAN-49-0-s002.xlsx-NGS68_MBNL2_KO-vs-WT_log2FC0-4-GRCh37_87
Genes (198): DHRS3 ASIC2 FREM2 ARX PHF19 PCDHB13 DLX2 PLEKHA4 PCDHGA3 ERBB4 DIRAS3 BCHE L1TD1 PLXNC1 FHDC1 PDZRN4 NKX6-2 NICOL1 CDK18 TFAP2C PLP1 KIRREL3 SCN4B ARHGAP36 KCTD16 CRB2 HOXD3 ACAN HOXD1 ZIC5 ADAM12 AFAP1L1 CENPF DLK1 MMP10 ABCA8 ALCAM TGFBR2 PCDHB8 VSX2 ADAMTS15 ARHGEF6 IGF2 SULF1 SPAG6 FAM111B COL4A6 IRX3 CFLAR WNT16 PRRX1 NNMT MBNL3 GC GLRA3 TACR1 TFAP2B CRABP1 AZGP1 PRTG LAMA4 PLS3 TRPC5 KLB GATA2 ARHGEF26 RPRM CFH SEMA3G MC4R PCDHB12 RFX6 OPRK1 SLC15A3 MEGF10 MATN4 HEYL TCEAL7 COL9A2 ISL1 LPL BGN GAS7 ALDH1A1 SNX22 APOD FGFR4 LIF CHRDL1 LMO1 OGN FLT1 PAX2 CALB2 SELENOP SULT1E1 FMOD INSC LHX8 WFIKKN2 SPATA13 TNR SASH1 GABRE ARHGAP31 HSPA2 TMEFF1 NPFFR2 EDNRB TMEM72 SPOCK2 GABRR1 WNT5B ASPM POU2F2 PPP1R17 HEG1 EGFLAM NID1 INHBE LIN28A SLITRK6 NR4A2 STARD13 GABRB2 HS3ST2 LRP2 OLFML2A UTS2B GJA3 HOXB1 ARHGAP22 PCSK1N DCN KCTD12 COL5A3 PLA2G4A PLAT SPX RASGRP3 NOS1 CES1 FOLH1 SHH MAL ANKRD24 CDH19 ITPR3 CNTN2 COL21A1 TSPAN6 TMIE NID2 CORIN LGI4 ST8SIA5 RGS11 HAPLN1 CENPE C19orf18 LIN7A KIAA1210 MEF2C MYO10 COMT ADGRV1 QPCT PCDHA5 ALX4 SNTB1 SLC17A6 PCDHGA11 ALDH1A2 CA10 TXLNB ETS1 AMTN MAFA PCDHB7 DPP7 BRINP2 COL9A3 CCDC80 CRYAB ZIC2 AFAP1L2 CCDC125 PCDHGA7 PGM5 C1QTNF4 ZEB2 ATP10B KDR TENT5C PCDHGB6 ITGA4 WWTR1 KIAA1755

Column: NAN-49-0-s002.xlsx-NGS68_MBNL2_KO-vs-WT_log2FC0-4-symbol
Genes (200): CHRDL1 KCTD12 NICOL1 QPCT SPATA13 TGFBR2 HOXB1 CENPF COL5A3 ADAMTS15 TRPC5 HNF1B ITGA4 HEYL SCN4B OPRK1 MBNL3 KIAA1210 VSX2 WFIKKN2 HSPA2 MC4R CFLAR L1TD1 SPOCK2 HS3ST2 RPRM ARHGEF6 GATA2 ARHGEF26 CDH19 TCEAL6 SPAG6 CRB2 EDNRB FGFR4 MATN4 WNT5B BGN FLT1 ALCAM COL9A3 DLX2 ISL1 CA10 ZIC2 WNT16 ACAN AMTN PHF19 PLS3 CCDC80 GAS7 HAPLN1 PLEKHA4 C19orf18 PRTG SULF1 MEF2C UTS2B LPL OGN CORIN PLP1 PLAT MAFA SLITRK6 KLB TACR1 NOS1 CRYAB FMOD WWTR1 ABCA8 SHH OLFML2A KCTD16 LRP2 PCDHA5 GABRR1 CNTN2 PCSK1N ZIC5 CFH BRINP2 CCDC125 NID2 PDZRN4 HEG1 GLRA3 NID1 PCDHB7 CALB2 ALX4 ADAM12 LMO1 MYO10 TCEAL7 INSC PCDHGA3 PCDHB8 COL4A6 ST8SIA5 POU2F2 RASGRP3 PPP1R17 NPFFR2 MMP10 DIRAS3 RGS11 INHBE SULT1E1 GC ARHGAP36 ALDH1A1 TMIE TNR LIN7A CDK18 TMEFF1 SPX NKX6-2 KDR PAX2 LAMA4 GJA3 COL21A1 PCDHB12 PRRX1 TFAP2B ASPM LIN28A SELENOP NR4A2 GABRE CES1 ARHGAP31 SLC15A3 TSPAN6 ARX APOD ITPR3 PCDHGB6 CENPE TFAP2C DLK1 PGM5 PLA2G4A SLC17A6 TENT5C COMT FOLH1 PCDHB13 ETS1 ARHGAP22 ASIC2 ZEB2 HOXD3 IRX3 PLXNC1 SEMA3G RFX6 LGI4 DPP7 AFAP1L2 ANKRD24 COL9A2 EGFLAM LHX8 DCN KIRREL3 NNMT TXLNB GABRB2 FAM111B DHRS3 SNTB1 BCHE MAL KIAA1755 C1QTNF4 AZGP1 IGF2 ERBB4 ADGRV1 HOXD1 CRABP1 FREM2 FHDC1 PCDHGA11 AFAP1L1 MEGF10 TMEM72 ALDH1A2 SASH1 ATP10B LIF SNX22 PCDHGA7 STARD13

Column: NAN-49-0-s001.xlsx-FarLine_exon_skipping_DM1_vs_WT-gene_symbol
Caption: analysis by evaluating the differentially spliced exons (DSEs). Functional annotations of these DSEs (Table **S5**)  Table S5: Transcriptomic analysis on hiPSC‐derived MNs – Differentially exons skipped  Click here for additional data file
Genes (224): ZSCAN21 ARHGEF25 FANCE SLC25A14 ABHD6 SCRIB DIS3 WRN PPIP5K1 FHOD3 MMP10 PRMT2 ZNF280D ZNF780A PTPRF ACSF3 PRUNE1 ZNF75A NIN KIF21A CD46 TET1 ST7L TASOR2 LRTOMT SFT2D1 WDHD1 PLSCR3 TTC8 SYNE1 TMEM44 SLC27A3 PTPN4 OCEL1 PTPN3 DMAC2 AMY2B FSTL5 LLGL1 RNMT WWP2 C1QTNF3 MPPE1 ZNF222 LRRC51 PARD3 OSBPL6 SLC66A3 DENND3 AMACR OCIAD1 MAPDA SLC30A6 CRIM1 BMP2 XPNPEP3 LRP8 BCHE TRPM4 TRMT61B STAG2 RTEL1 POLK TOP3A SLC29A2 ADCYAP1R1 NADSYN1 ROBO3 ITGA7 CYGB GAB1 LTBP1 SRA1 SHANK2 PIK3IP1 HROB PLEKHO2 SULF1 THADA PCM1 NEK3 AK9 RNASET2 RBM23 ANKS3 WHR1 TM7SF3 SORBS2 MND1 FUT9 OSBPL9 ZNF33B SERPINB6 CASP3 APIP DCXR MDC1 EXOC6 SH3YL1 MORN1 PSTK CAMTA1 CHCHD7 OS9 SLC3A2 UNC5C ZNF529 COL16A1 PRRC2C NEXN KLHL24 TRIM65 CHPF2 KLHL5 USP8 GPRASP1 NRCAM PATJ TCERG1 C1orf52 KATNIP DMAC2L EXOG MADD CRTC2 MINDY1 PPA2 SNRNP70 RBIS FCGRT FCHO1 RANBP17 DYNC2H1 PDLIM2 PCNT XRN1 ZNF337 ADD3 FIGNL1 NR2C2AP MTRF1L NSF CFAP119 ZNF561 CCDC136 PLCD1 RBL1 CYP2R1 RNPC3 C9orf78 IP6K2 IGSF3 RGS7 DLG3 WHAMM LRRC7 INTS12 ACOT9 PPFIA2 OGFOD3 ANKDD1A MTRR NAGLU TRIP4 AXIN1 NUBP2 GALE ZNF239 THEM4 PANX2 PLEC DYSF RITA1 MTCL1 MEGF11 ARHGEF12 TBC1D31 CCHCR1 ZNF449 USP53 ZNF23 ZFAND4 ZNF625 FN1 NCAPG2 RABL2B C1orf54 GRIP1 TCTN2 FRAS1 TBX3 SUGT1 RRN3 NPNT ITGA6 CCT8 NRXN1 MKI67 NEK1 TTC7A SCAPER TXNDC11 ARMCX5 PTPRM MDM4 SKA3 TRMT1 DLG2 SCYL3 DHRS13 DMD TMEM218 RPS6KB2 COL25A1 SLAIN1 C2orf76 XRRA1 FLNB ZNF587 PPP4R1 CAST NEU3 ABCD4 TEFM

Column: NAN-49-0-s001.xlsx-FarLine_exon_skipping_DKO_vs_WT-gene_symbol
Genes (210): ITGA6 DCAF1 KATNIP DDX55 WDHD1 PLEKHO2 GALE MTNAP1 ADGRG6 CLEC16A NCAPG2 LRCH3 COL13A1 FN1 CIT NHSL1 TCTN2 PPM1K APBA2 PARPBP SPAG9 FOXM1 USP8 KIF3A PLOD2 AUTS2 MTA1 FGFR1OP2 ADGRL2 TBC1D23 HYCC1 STXBP1 ACOT9 SYNGR1 DTNA ANKS3 ANO4 PRIMPOL SAXO6 ADD3 NKTR KIFC3 ZNF75A CYGB ARSJ CACNA1G ROBO3 ZNF618 UPP1 AFF3 QTMAN MAP3K4 HENMT1 DDHD1 CHPF2 CTNND1 ELOVL1 ACOX1 DHRS13 MYL6 SMAD2 GRM5 EPB41L2 ARHGAP17 MBD1 DMD PARD3 YTHDC1 YBX3 LRCH2 FLNB TMEM63B ZCCHC10 ATG16L1 MYO18A FASTKD1 KIF16B NCOR2 CTTN ZDHHC16 TPM2 SH3PXD2A ICA1L DHX34 ERCC8 IGSF9B CCNT1 TMEM44 KLHL7 ZNF426 ANKDD1A ZDHHC3 PTK2B PICALM ITGA3 CROCC AGAP2 SORCS1 REEP4 PPP6R3 MICAL3 ZNF211 MBNL2 PIKFYVE SYNE1 NEK1 THOC2 TPM1 VSIG10 CARD8 SCMH1 TNIK KRIT1 LTBP1 ITGA7 ATP9B MAP4K2 GUF1 NRG2 UNC5C KIF1B ANKS6 SWT1 HROB OTUD3 RNH1 BRD8 IQSEC1 GRIA3 SCARB1 XRRA1 TBX3 SORBS1 CAMTA1 FLNA ASIC3 LMO7 ARSL TEAD1 SGCE SHANK2 KMT2C ARHGEF12 IGSF3 ATG4A CLASP1 GAB1 NUMB CDAN1 CYRIA FOXP2 TYK2 KIF1A TRIM65 BIN1 RRN3 ZNF678 POSTN BBX SBF1 NOL4 MTRR SORBS2 ASPH MBNL1 EPB41L3 ZNF266 DYSF NFYA GK5 APEH ZNF101 SS18 TTC7A TTC8 HPS1 TPM3 COL16A1 KANSL3 NIN RWDD3 TNRC6A MDC1 C21orf58 ABCB8 ZNF280D MZF1 SLAIN1 DOCK10 PRMT2 WIPI2 STRA6 PPFIBP1 NSF TOP3A KIF13A AHI1 APBB2 DSC2 SH2B1 PLPP1 HACL1 ALDH16A1 PRRC2C FBXL4 NUP98 ZNF248 TJP1 SCYL3 NFATC3

Column: NAN-49-0-s001.xlsx-FarLine_exon_skipping_M2_vs_WT-gene_symbol
Genes (221): NCOR2 PLOD2 NUP98 TBC1D5 ZSCAN23 MYO19 G2E3 CAMK2A WDFY3 ABHD18 VWA5A KIFC3 DYSF EPB41L3 ASPH DOCK4 KANSL3 JMJD7-PLA2G4B FLNA SCYL3 RIN3 DDHD1 SRGAP3 ZNF618 SLC25A36 POSTN TNIK KCNIP4 ANKS3 PTPRF ZNF101 WNK1 JMJD7 NF2 ACOT9 MTRF1L GOLGA4 RTKN TPM3 ARHGEF10L MTA1 ELAPOR1 MACROH2A1 DCTN4 RAB11FIP3 MEF2C PPP6R3 RASGRP1 HP1BP3 HYCC1 TBX3 ARSL TNRC6A TTC7A RALGAPA2 SMARCC2 NBPF12 ADGRG6 EWSR1 PPP4R1 DUS2 DLG2 SLC35F6 ISOC2 C2CD5 RPGRIP1L CHL1 MICAL3 ACBD5 SPRTN SEMA5A LRCH3 AP1S2 EDRF1 MAP4K2 CADM1 ADNP DPH5 YBEY NRCAM LARS2 ST7L STIM1 ZNF773 ARMCX5 CARD8 SNRK LRP8 VAV2 SCN8A ARHGEF7 CYRIA SPAST BCL2L13 KIF1B ARVCF SUZ12 PLA2G4B DHRS13 IQSEC3 OSBPL6 KIF1A ALCAM HENMT1 ANK2 ZNF280D PPIP5K1 NTRK2 PICALM ARHGAP23 PTK2B SORBS1 TMEM218 TRMT61B ARHGAP39 CENPK TLL2 MMP10 SNAP25 ADGRL3 UPP1 PBRM1 TCTN2 DIS3 FANCD2 ITGA6 TAPT1 USPL1 PABPC4 SNRNP70 SYNE2 FERMT2 SH3YL1 FBXW11 DOCK10 MARK3 NIN STRBP SEMA6D CAMK2G EVI5 GIT1 TENM4 EXOC7 GAB1 FOXM1 CYP20A1 APBA2 TTC8 UNC5C PAQR3 PLEKHA5 SIK3 MPRIP KIF13A CLASP1 MPP7 KATNIP ASCC1 CFAP119 DHODH TEAD1 KIAA0753 SLC37A4 LRRC51 SLC66A3 SH3PXD2A POLL MUTYH CAMTA1 SLF1 PRPF40A ARHGAP17 GPHN TAOK3 ZMYM1 PRIMPOL NFYA MTRR LRCH2 KIF3A ARHGEF11 LRTOMT CENPA FLNB PSTPIP2 ANKS6 MTG2 COL7A1 FN1 DENND6A HMGN1 RBM41 POT1 HROB EIF4G3 CEP164 CASP2 ATL2 AFG1L PHLDB1 ATG16L1 ATG4A NCAPG2 PTPRU INPP5J FOSL1 SORCS1 WDHD1 LDB2 ABLIM2 RIF1 LRRC17 XRRA1 IFT172 MYH10 CTTN CACNA2D2 SHANK3 GK5 WDR35
